Paper: PMC4740564
Gene lists read by software from the paper's tables and supplementary files (Rummagene). Names were converted to human gene symbols, whatever the organism studied; row order is not kept.

Column: 10585_2015_Article_9753.nxml--Neutralized_mediator
Caption: often been postulated as being involved in tumor neovascularization and in metastasis development efficiency [**2**]  Proliferation and migration of endothelial cells in response to CM from ovarian cancer cells pre-incubated with CM from senescent HPMCs in which individual proteins were neutralizedCXCL1CXCL8IL-6PAI-1u-PAsICAM-1TGF-β1TSP-1VEGF
Genes (7): CXCL8, PLAU, SERPINE1, VEGFA, IL6, THBS1, CXCL1
